Paper: PMC10901463
Gene lists read by software from the paper's tables and supplementary files (Rummagene). Names were converted to human gene symbols, whatever the organism studied; row order is not kept.

Column: NIHMS1964433-supplement-Table_S5.xlsx-correlation_RNA-seq_and_melanin-Screen_hit
Genes (157): ACTR2, ACTR3, ALKBH8, AMBRA1, ANKRD27, AP1G1, AP1M1, AP3B1, AP3D1, ARL8B, ARPC4, ASCC2, ASCC3, ATP6V0A2, B4GALT1, BACE2, BAMBI, BICRA, BLOC1S2, BLOC1S3, BLOC1S6, BNC2, CANX, CCDC22, CCDC93, CCNK, CCZ1B, CD72, CDC50A, CDK12, CDKN2A, CFAP20, CHD8, CLN3, CMTR2, COMMD10, COMMD2, COMMD3, COMMD4, COMMD5, COMMD8, CREBBP, CSK, CTDSPL2, CUL5, DCT, DEGS1, DEK, DGKD, DHX29, DNAJC13, DTNBP1, DYRK1A, EMSY, EP300, F8A1, F8A3, FIG4, FIP1L1, FRYL, GANAB, GPR143, GPS2, HDAC3, HDAC4, HNRNPA2B1, HNRNPR, HPS3, HPS4, HPS5, HPS6, HSPA13, HSPA5, INTS6, INTS8, IRF2BP2, KHDRBS1, KIRREL1, KLF6, LRMDA, LYST, LZIC, MNT, MSMO1, MTMR6, MTMR9, NCOR1, NF2, OCA2, PDCD10, PPP4R3A, PSENEN, QKI, RAB14, RAB21, RAB27A, RAB32, RAB7A, RAB9A, RB1, RBBP6, RPRD2, SAFB, SAR1A, SCAF4, SEC31A, SELENOT, SHISA4, SIAH1, SIRT6, SLAIN1, SLC12A9, SLC17A5, SLC24A4, SLC24A5, SLC26A6, SLC31A1, SLC33A1, SLC45A2, SMG7, SNX13, SPAG16, SPCS2, SPCS3, SPTLC2, SPTSSA, SRSF3, SRSF5, TAOK1, TBC1D5, TBL1XR1, TMED10, TMED2, TMEM268, TMEM9B, TRAPPC13, TRNAU1AP, TYR, USF2, VPS18, VPS26A, VPS26C, VPS29, VPS35, VPS35L, VPS39, VPS41, VPS54, WASHC3, WASHC4, WASHC5, WDFY1, WDR81, WDR91, ZBTB1, ZC3H4, ZNF428

Column: NIHMS1964433-supplement-Table_S7.xlsb-pvalue_persite_AFR_AFR-EUR-EAS-GENESYMBOL; NIHMS1964433-supplement-Table_S8.xlsb-pvalue_persite_EUR_AFR-EUR-EAS-GENESYMBOL
Genes (161): ACTR2, ACTR3, ALKBH8, AMBRA1, ANKRD27, AP1G1, AP1M1, AP3B1, AP3D1, ARL8B, ARPC3, ARPC4, ARPC4-TTLL3, ASCC2, ASCC3, ATP6V0A2, B4GALT1, BACE2, BAMBI, BICRA, BLOC1S2, BLOC1S3, BLOC1S5, BLOC1S6, BNC2, CANX, CCDC93, CCNK, CCZ1B, CD72, CDC50A, CDK12, CDKN2A, CFAP20, CHD8, CMTR2, COMMD10, COMMD2, COMMD3, COMMD3-BMI1, COMMD4, COMMD5, COMMD8, CREBBP, CSK, CTDSPL2, CUL5, DCT, DEGS1, DEK, DGKD, DHX29, DNAJC13, DTNBP1, DYRK1A, EMSY, EP300, FIG4, FIP1L1, FRYL, GANAB, GOLGA8M, GPS2, HAUS3, HDAC3, HDAC4, HNRNPA2B1, HNRNPR, HPS1, HPS3, HPS4, HPS5, HPS6, HSPA13, HSPA5, INTS6, INTS8, IRF2BP2, KHDRBS1, KIRREL1, KLF6, LRMDA, LYST, LZIC, MNT, MSMO1, MTMR6, MTMR9, NCOR1, NF2, OCA2, PDCD10, PPP4R3A, PSENEN, QKI, RAB14, RAB21, RAB27A, RAB32, RAB7A, RB1, RBBP6, RBM5, RPL17-C18orf32, RPRD2, SAFB, SAR1A, SCAF4, SEC31A, SELENOT, SHISA4, SIAH1, SIRT6, SLAIN1, SLC12A9, SLC17A5, SLC24A4, SLC24A5, SLC26A6, SLC31A1, SLC33A1, SLC45A2, SMG7, SNX13, SPAG16, SPCS2, SPCS3, SPTLC2, SPTSSA, SRSF3, SRSF5, TAOK1, TBC1D5, TBL1XR1, TMED10, TMED2, TMEM163, TMEM268, TMEM9B, TRAPPC13, TRNAU1AP, TYR, USF2, VPS18, VPS26A, VPS26C, VPS29, VPS35, VPS35L, VPS39, VPS41, VPS54, WASHC3, WASHC4, WASHC5, WDFY1, WDR81, WDR91, ZBTB1, ZC3H4, ZNF428
